Paper: PMC13634827
Gene lists read by software from the paper's tables and supplementary files (Rummagene). Names were converted to human gene symbols, whatever the organism studied; row order is not kept.

Column: SupplementaryFile2.xlsx-Table_S2-SYMBOL
Genes (233): DUSP5 SPHK1 ID3 RAB14 CAMK2D CAMK2G CD274 EPOR DYNLT1 QPCTL CALR IL33 PTPN6 MEGF10 XKR9 S1PR5 DUSP4 PLG THBS1 ADAM10 ATP8A2 DUSP7 CRK SERPINA1 RAB7B NFATC4 SIAH2 GAS6 ARNT NR1H2 CDC50A AXL VPS16 ANXA2 PTGER4 C3 FN1 MTOR ADAM17 IL1RN HIF1A NLRP3 GAPDH CAMK2A TLR3 VPS33A NFATC1 MAP2K2 VPS8 ALOX12 CREB1 MERTK RHOA DUSP16 ATP2A1 LRP1 TIMD4 PTGER2 SLC2A1 P2RY6 APOE S1PR1 ELANE ALOX15 PROS1 PPARG MAPK11 NFATC3 SCARF1 SFTPD HMGB1 ACKR2 EDIL3 C1QB CD300LF ARHGEF33 CRKL PECAM1 TLR9 NR1H3 RAB17 CH25H ANO3 ARG2 STAB1 ADGRB1 IGF2R FPR3 SGK1 LGALS3 CASP1 TGFBRAP1 IL1B UBE2D3 VPS41 CD5L TYRO3 SIGLEC10 CPT1C ODC1 C1QC ATP2A2 ALDH2 PBX1 ATP11C ALOX15B MFGE8 P2RY12 IFNB1 MAPK14 CD24 MAPK1 SIRT6 C1QA CASP3 PLA2G6 DNMT3A NCF1 ANO9 ABCC11 SIRPA GABARAP WDFY3 ANXA1 GULP1 HAVCR1 IL6R VPS39 ATP8A1 EPO SCARB1 IL10 CPT1A XKR4 SPHK2 MBL2 IRF3 TNFSF13B RAB5C MEGF11 RAB5B MAP2K1 EGLN3 PTPN11 MSR1 DOCK1 ANG AGER JAK2 CAMK2B MPO PLCG1 DUSP2 STAB2 NRF1 MAPK12 CEBPB KNG1 P2RY2 SLC16A1 PHACTR1 NTN1 PANX1 NRP2 XRCC4 NFE2L2 FGL2 VTN RAB7A VPS11 CD14 BCAR1 NFATC2 TREM2 RAC1 PLAUR GPR18 ANO6 CPT1B ATP2A3 PTK2 ABCA1 CLU TGFB3 UCP2 MAPKAPK2 ANO7 TGFB1 SIRPB1 ADAM9 LIPA ANO4 CD47 ITGAV DUSP8 PTGS2 XKR6 LGR6 GATA2 ALOX5 CX3CL1 XKR8 GPR132 ELMO1 ITGB3 CASP7 RXRA PLA2G15 ITGB5 XKR7 ARG1 ATP11A FPR2 ANO5 SIRPG SIRT1 MAPK3 RAB5A IL6 ATP11B HAVCR2 SLC66A1 PPARD UQCRFS1 ABCG1 PLGRKT CD36 CX3CR1 GPR101 TGM2 BSG VPS18 MAPK13

Column: SupplementaryFile2.xlsx-Table_S3-Gene
Genes (339): PRG2 EFEMP1 ADAMTS9 ADAMTS4 VWA3B MEPE WNT10B CRHBP ELANE CTSB HCFC2 MATN1 MMP23B MMP25 MEGF9 NID2 SDC3 CSF3 GDF10 COLEC11 CTSD ADAM22 COL4A6 FCN3 COL9A1 BMP1 LGALS1 F9 BMP6 DHH SCUBE2 MUC2 CLEC4E LTB COL6A1 VCAN WNT6 SEMA3D CSTA LGALS9B NRG3 MUC19 ELFN1 NGF IL25 ADAMTS7 C1QTNF9B FRAS1 COL20A1 C17orf58 LGALS9C LOXL1 MUCL1 COL27A1 SPOCK3 WNT11 ADAM32 ANXA3 WNT10A GDNF SERPINE2 WNT7A LAMB4 PLG DCN MMP16 CBLN4 C1QTNF7 ISM1 GDF2 CCL5 CLEC4M BMP8B GLDN ADAMTS12 HPSE PRG3 MUC3A LPA SEMA3C FCN1 MUC5B COL19A1 LOXL3 ISM2 EGLN2 MFAP2 CSPG4 FBLN1 SERPINB1 ANGPTL6 ADAM23 PLXNB1 SFRP4 ADAM8 CCL19 EGLN1 CCL21 SEMA6D COL12A1 VWCE ADAMTS13 WNT5B IFNA6 MEGF10 TNFSF11 ADAM9 LGALS8 MMRN1 ANGPT2 IGFBP4 COL5A3 ADAMTS18 CLEC4F C1QTNF9 BMPER SRPX COL9A3 VWA5A SEMA4F A2M SERPINB5 ANXA7 ADAMTSL2 C1QC FGF11 TGM5 ITIH2 FNDC1 HHIP TNN TGFBI CLEC18C LAMA2 ADAMTS19 COL8A1 S100A9 EGFL7 ANXA9 LGALS4 WNT7B INHBE MATN3 HCFC1 WFIKKN2 COL22A1 TIMP3 PLXNA4 PDGFD NRG2 AMBP PLOD2 MMP21 ELN BMP8A CD109 SERPINB12 LEFTY1 FCN2 LAMA3 SERPINH1 LOXL2 WNT2B COMP CLEC14A MUC20 ADAM20 PAPPA2 LAMC3 SEMA3E OSM TNXB ITIH4 TNFAIP6 SRPX2 ADAMTS6 MUC5AC SLIT3 ASPN EMILIN2 COL4A5 CLEC18A ANXA11 ADAMTS1 ADAMTSL4 ADAMTS20 BGLAP NRG1 CELA2A NTNG2 ANXA4 TINAGL1 CELA2B COL6A6 LGALS13 GDF7 RELN NID1 ECM2 IGFALS IGFBP3 THPO PODNL1 ADIPOQ LMAN1L TNFSF9 ABI3BP SERPINC1 SERPINF1 SEMA6A DPT SDC1 IL1B TGM4 ADAM18 HRNR TLL1 OTOG FBLN2 CLEC4G S100A8 PCOLCE MFAP5 BTC LAMB3 CLEC18B SEMA6C MUC12 SLIT2 PZP NPNT FREM2 GPC5 FLG2 C1QL3 CXCL13 FAM20B IGSF10 SERPINB7 FGFBP3 FREM1 NYX HTRA4 MMP15 VWA2 HMCN2 SFTPC SERPINA1 COL25A1 LAMA4 LOXL4 F2 COL8A2 THSD4 MMP27 PLXNA2 CXCL5 LTBP4 NCAN SULF2 CPAMD8 CXCL1 TNC PCSK6 CSPG5 PAPPA VIT ANXA6 IL11 MXRA5 TCHHL1 IHH CXCL12 LAMC2 LAMB1 CTSA IL4 CTSS TLL2 C1QTNF1 CLEC17A PRSS12 ANXA5 COLEC10 COL21A1 PLXNA1 FBN3 EMILIN3 MMP17 SERPIND1 MUC17 MEGF11 HAPLN4 ITIH6 PXDNL REG1B PRSS2 BGN ADAMTSL3 HPX LTBP2 EFEMP2 ADAM12 OGN PRSS3 SEMA4C ECM1 GPC2 F7 TCHH SERPINA4 ITIH3 MFAP4 CTF1 SEMA4A FGFBP1 SPON2 HRG VWA1 CX3CL1 VTN MUC6 ANXA2 VEGFC BMP10 F13B MUC16 IL16 POSTN CTSG PAPLN PI3 LTBP3 SLIT1 PRG4 COL6A3 COLEC12 IL17C CHADL

Column: SupplementaryFile2.xlsx-Table_S4-LYZ
Genes (11): CD5L ACTA2 MKI67 LILRA4 EPCAM CD14 CD3D PECAM1 KIT KLRF1 CD79A

Column: SupplementaryFile2.xlsx-Table_S4-CSTA
Genes (10): TPSAB1 CD79B KRT19 CLEC4C CDH5 CD3E CD68 COL1A1 CCNA2 KLRC1

Column: SupplementaryFile2.xlsx-Table_S4-CD74
Genes (10): CD24 CD3G ICAM2 GZMA CD19 CCNB2 TPSB2 GZMB ITGAM TAGLN

Column: SupplementaryFile2.xlsx-Table_S4-S100A8
Genes (8): ITGAX KDR MS4A1 GZMB CD8A CPVL STMN1 COL1A2

Column: SupplementaryFile2.xlsx-Table_S11-gene_name
Genes (6): FGL2 C1QB PECAM1 LGALS3 ANXA1 RXRA
